Source: Rummagene, which extracts columns of genes from supplementary tables. Genes are given as human symbols even where the study used another organism, and not in the table's order.

Genes (15): ACVRL1, B3GAT1, BCL6, CD2, CD34, CD38, CD4, CD5, CD7, CD8A, MME, NCAM1, PTPRC, TIA1, TNFRSF8
Column: v2.xml-Table_1-Marker

Paper: PMC5747785
